Paper: PMC10146234
Gene lists read by software from the paper's tables and supplementary files (Rummagene). Names were converted to human gene symbols, whatever the organism studied; row order is not kept.

Column: materials-16-03247.nxml--Cracks
Caption: monitored cracks were numbered from 1 to 10 (F1 to F10), as indicated in **Table 6**  Crack depth measured by ultrasound equipment (units: cm)F1F2F3F4F5F6F7F8F9F10Max. depthMin. depth
Genes (8): ATP5PF, F10, F2, F3, F5, F7, F8, F9
